Gene lists read by software from the paper's tables and supplementary files (Rummagene). Names were converted to human gene symbols, whatever the organism studied; row order is not kept.

Genes (65): ACTB UBE2C SDC2 AGO4 AURKB CASP3 NRAS MAPK8 RB1 CDKN1A CD44 TGFB1 IQGAP1 PRKACB SMAD2 SP100 MAD2L1 RUNX3 CCNA2 IRF1 RACGAP1 ARRB2 RAP1B PAK2 MAPK1 QKI CCNK DYNLL2 AKT3 DUSP1 PEBP1 LYN MAP2K6 CCND3 HMMR TNF AURKA RAD21 MAP3K14 ROCK1 SKP2 VAV1 STAT1 GNAI2 CBFB ATM SMURF2 NR3C1 RAP1A RASA1 MAX TYMS SOCS1 PPP2R5C CEBPB CDC42 CDK1 MDM2 CDKN2A KAT2B STUB1 CCND1 H2AX IRF2 CTSC
Column: 12967_2021_3025_MOESM1_ESM.xlsx-Result-Additional_file_1_CORE_genes_identified_in_this_study
Caption: their average values are defined as CORE set in the network (see Additional file **1**)  Additional file 1. CORE genes identified in this study

Genes (641): SLC16A6 MRPS23 NDST2 ARL6IP6 GOT2 AHR LRBA STAT1 PPM1D FAM43A TBX21 MAP1B BMP2K SNX16 SNTB1 PTOV1 EED EFNA5 IRF1 SLC22A7 SNTB2 CYLD DUSP1 HMGA1 TFPI2 HP1BP3 RASSF2 CALU POU6F1 CIRBP DYNLL2 NOS3 RAPGEF6 TCF12 WWC1 PMAIP1 MAP4K4 NR4A3 FGFBP1 CRIPT PTPN22 PMP22 PIAS4 STK33 KRIT1 NIPSNAP1 HSPA9 EXOC6 CHIC2 RASA1 BACH1 PRDX6 TNFAIP3 RASGRP2 CD74 SNAP23 TMEM131L TNFRSF10B TIPRL CCNYL1 COL4A1 MYO1F NRP2 CFD DARS1 CDK10 ATF1 IFNGR1 LAP3 FANCD2 HNF4A GRPEL1 PARP8 DTL CBX2 GTF3C5 RAB3IP SEC23A CD274 EBP GAD1 SNX11 USP32 SPCS3 DHPS CSNK1G3 TJP2 CLEC2D HMBOX1 VPS18 SRGN RALGPS1 SMARCC1 NUDC IL6ST USP46 CASP7 PRKACB TNFRSF1A KLF3 DIP2C ZNF710 ZMYND11 RAP2B ZNF763 TCIM MYO5A ARL4C ADD3 EIF4EBP2 FBN1 ARHGEF3 GLDC MELK SOD1 SLC20A1 CSF1 PRKCH ASB1 CTNNBIP1 GALNT1 RNF138 MORC3 CEP41 SLAMF7 RFX5 MAPK1 RAPH1 SQLE MCCC2 SOCS7 CAMTA1 COL4A2 DUSP6 CASP3 HMGB2 CARD8 MBNL3 GCNT1 SETX MNT PHACTR2 CENPQ TNKS2 MRPL35 CHN1 CACNA1D MXD1 TLR4 IFNGR2 RFTN1 RPGR WTAP SH2D2A IL10RB TNF S100B KIF2A PTPN12 LOXL2 PGRMC2 HOOK2 PEBP1 CRLF3 UBE2J1 DMKN PDE4D REEP3 FOSB BIN2 LCMT1 TSHZ3 DR1 ECT2 NUDT1 DLG2 RNF213 ACVR2B AKT3 TPI1 WIPF1 AUH ARRB2 DBF4 SERPINE1 MAP2K6 SMURF2 EGR2 RIF1 MDFIC CSNK1A1 MED28 LTAP1 ING3 CBFB MBD2 MSI2 ALDH2 TMEM143 IFIT2 RRM2 PNPO CDCA4 CARS2 NSMAF NAV2 ZNF35 RBM26 PAPOLG N4BP1 SHMT2 ZBTB1 ADRB2 HLA-C ABCB10 SEC24D RAP2C ZNF483 UCP2 MMUT CCDC90B KIN MAP3K3 TM6SF1 CAPZA2 PDE4B MRPL3 LMBR1L NCKAP1L CRYM IFNG MOCS2 BTN2A1 POLDIP2 RFLNB PTPN2 TOPBP1 FAS IER5 NDUFC1 LDHB NUDT18 RUNX3 HLA-A CCND1 SLC6A6 CDC7 ROCK1 DIAPH2 DNMT1 PRIM1 ZYX STK4 DBT OTULINL TXN2 IGF1R GCNT4 PTGER4 RAP1A ATP5PD ACAD9 GATM TNC HSPA12A HOOK3 CDKN2A IL15 PRCP RUNX2 GNAI2 CD72 TOMM20 ARPC5 MMP1 GYPC TAPBP DHX30 MAPK8 TCF7L2 ELOVL5 ALDH9A1 VAV1 FXYD5 BRPF3 KPNA4 RNF125 CD44 MAST4 DLG4 NPR3 QKI ELF4 CD99 FLI1 CEPT1 LSM14B MAX AP1S2 KLF4 ABCB6 MYD88 ICA1 SAP30L NR4A2 DIDO1 CDC42EP2 DPYSL2 NIPBL DOCK9 ATPAF2 PTP4A2 CA12 COQ2 TGFBR2 DOCK10 PLA2G4C IQGAP1 MAP7 ELMO1 C11orf58 CTH TAF5 TFG MCL1 TRAFD1 TGFBI WDFY1 TYMS CDC42SE2 DUSP2 TEX10 SNX6 PANK2 CCM2 SEMA4C CDC73 PLA2G4A MRPS35 UVRAG RAD21 OSBPL11 E2F8 ITGA5 TBC1D14 EZH1 SLC25A13 PDCD10 SLC43A3 CNDP2 GOLT1B RACGAP1 KLHL5 INSIG1 GCSAM NDUFAB1 HAS2 SPTBN1 CMTM3 TOP1 MIER1 RPIA MAP3K14 RALA TNFAIP8 GYG1 ELOVL6 WASHC4 PAK3 AURKAIP1 ZFP36 SAP30 RAP1B KPNA3 LPGAT1 CD55 CEP55 AFTPH MRPS18B MCM10 LYN CASP2 MYBL1 TLN2 TLNRD1 HIF1A C18orf21 WEE1 NID1 SUOX FRYL MAP7D1 AGTPBP1 SDCBP SESN1 ADAM22 WDR26 ARL6IP5 STUB1 RABGGTB FAM91A1 CCND3 CHORDC1 TMEM165 TRAM1 TOX HLA-G PALD1 COLEC12 BIRC3 WDFY2 KIFC2 TMED5 SLC1A4 SAMHD1 MEF2A MMD SCP2 INPP5D ARHGEF12 CDC14B ZCCHC2 GNB4 CCR7 EBAG9 PLEKHO1 ADCY1 UBE4B SOAT1 TRIB3 PPP1R12A DMXL2 NSD2 DCP2 RAB8B DEXI DICER1 NUCKS1 CHST7 ZNF701 TBPL1 CDKN1A CD48 NT5DC1 MRPS2 GNLY AURKA ARID4B ZEB2 IRF2 SPHK2 MDM2 FABP4 CHST2 HEATR3 ZBTB43 F13A1 TMOD3 ASB13 STK17B SERP1 NEDD4L ATXN1 DEPDC1 GRK5 MDH2 ITSN2 CXCL2 CEBPA MCAT FKBP4 MPI ARPC5L ATM UTP18 MAFF SP100 HLA-E VCAM1 AGO4 EIF5 GLS CORO1A NARS2 PAK2 CYRIB RAB31 FGR TGFB1 RGS2 SNX5 MCCC1 SDC2 KAT2B RPS15A NDUFA7 PKP4 CDC42 GADD45A PLAUR POU2F2 ZFTRAF1 FBN2 GNA13 BNIP2 IPPK ZNF267 TEX264 VPS28 RBMS1 CLCN5 TPM3 CCNA2 SELE PTEN TANK BTBD10 PABIR3 CDV3 PRDM1 TXNDC9 TRPM3 RB1 ASCC3 CEBPB SKP2 AP3S1 NRAS GCC1 PHTF2 MAP3K8 SLC25A37 ZBTB10 ATG3 CD36 GINS3 UBE2T PTPRF SPRY2 PPP2R5C PSD3 ZFYVE9 TOR2A ACTB FRK CYB5A ADAM15 FOXM1 HOOK1 SERPINB9 BNIP3 ATP5MC1 AKAP10 PCLAF ZFR ARPC3 DLD GPS1 ZBTB11 TFAM DCTN5 RECK SMC4 DPY19L1 MBNL1 H2AX SF1 SMARCA5 DUSP5 IFNAR2 CNNM2 SETD3 ERG RNF6 NAP1L1 PHLDA2 EZH2 FOLR1 ACVR1B SIGLEC1 SELENBP1 LIN7C MSN PIAS2 CPOX RABGAP1L EIF4E2 CPEB4 RTKN OSCP1 FSCN1 CDK1 SEMA3A LRRFIP1 PDGFRA MPST CCDC50 SAT1 C8orf76 PIK3CD CTSC ARHGAP29 LIG4 COPS6 TLE4 CCDC18 ICAM1 RNF149 YME1L1 SLC25A32 CCNK FBXO9 MAD2L1 POGZ NR3C1 HLA-B SMAD2 HMMR PPM1F TMPO MARCKS TRIM37 LHFPL2 UBE2C UQCRFS1 SOCS1 CREM DEK NKIRAS2 PPARGC1B ETS1 FAF1 SKIL CCNE1 SLC25A24 PEA15 FMNL2 CFAP298 RALGDS AURKB DNAJB2
Column: 12967_2021_3025_MOESM2_ESM.xlsx-Result-Unnamed_1
Caption: and PPI data for systems-level characterization of miRNA-mediated interactions in KTR (see Additional file **2**)  Additional file 2. The constructed KTR-specific miR-PPIN

Genes (304): MAPK8 TANK CEBPB E2F8 MRPL35 SNTB1 NDST2 CCNE1 CCNK AURKB MCCC1 SPCS3 EZH2 CDKN2A ARHGEF12 TNF INPP5D CD72 AP3S1 SHMT2 HLA-E GTF3C5 CDV3 RAPH1 MELK MCL1 IFNGR1 FSCN1 CENPQ IRF2 MRPS2 GADD45A RAP2C CNDP2 COQ2 CREM SP100 CEP55 ASB13 NDUFA7 RACGAP1 HLA-G CDKN1A RAB31 AGO4 AKT3 FOLR1 PPARGC1B ARHGEF3 RAB3IP TMOD3 SERPINE1 ING3 MRPS23 FBXO9 GNAI2 FABP4 ARPC3 TOPBP1 STUB1 DUSP6 ADAM22 ALDH9A1 RAB8B SAT1 PTEN SEC23A GOT2 RAP1A CD36 RPS15A EED PAK2 MAX MAP4K4 DYNLL2 LYN PDGFRA SNX5 MAP2K6 CD44 LRRFIP1 DUSP2 MAP3K8 ACVR1B MMP1 NEDD4L AURKAIP1 PAK3 DHX30 MYD88 CASP7 SMURF2 DARS1 HOOK2 RRM2 GLDC ELMO1 DCTN5 POU2F2 PIAS4 GNA13 COL4A1 SRGN MAD2L1 TRIM37 PDE4B AURKA CASP2 ETS1 FAS SH2D2A SKIL CSF1 GAD1 RNF138 GATM MPST MRPL3 TCF7L2 MAPK1 ATP5MC1 TFG ACTB CNNM2 ALDH2 ARHGAP29 PPP2R5C ACAD9 CXCL2 PRIM1 IFNAR2 KIF2A PPP1R12A FOSB ICAM1 RAP1B CD55 PDE4D ACVR2B ITGA5 CD74 DBF4 CDC42 GRPEL1 IL10RB SEC24D MAP3K14 KLHL5 BNIP2 MSN GYPC FOXM1 TEX10 CBX2 TEX264 NCKAP1L IL6ST COPS6 H2AX ARRB2 HOOK1 FANCD2 GNB4 CCM2 DCP2 DR1 MDM2 PLAUR MRPS18B HLA-C HSPA12A DUSP5 RBMS1 NUDC IFNGR2 CALU CTH IFIT2 MAP3K3 EGR2 SMAD2 TGFB1 BIRC3 F13A1 PIK3CD FAF1 IGF1R DLG4 BIN2 HMGB2 CSNK1A1 CBFB CCND3 RB1 FBN1 LAP3 ARPC5 NR3C1 DEK RASA1 HSPA9 MCAT ATM PRKACB GCNT1 KIFC2 EFNA5 RNF213 CTSC NIPBL ECT2 DTL CFD SMC4 MYO5A SKP2 KPNA3 ARID4B CCNA2 STAT1 IFNG NR4A2 CDC73 HMMR CASP3 TGFBR2 EIF5 FBN2 SOCS1 EZH1 RAP2B NDUFAB1 IQGAP1 NSMAF MCM10 CEBPA RNF149 FKBP4 RNF6 GPS1 HIF1A KLF4 PTP4A2 ASB1 PTPN2 KRIT1 DBT IRF1 MBD2 AP1S2 SMARCA5 FRK CDC7 RUNX3 ATF1 ATP5PD DLG2 PRDX6 RIF1 ADCY1 AUH CEP41 HLA-A DPYSL2 QKI MDH2 SPTBN1 DNMT1 CCND1 CAPZA2 KAT2B CYRIB SDC2 AKAP10 TNFAIP3 PCLAF RALA MEF2A CCR7 HLA-B RALGDS DUSP1 NDUFC1 HMGA1 CYLD RASSF2 EXOC6 SAP30 NRAS SAP30L PEBP1 ADRB2 DLD UBE2C MXD1 FGR TYMS CACNA1D AFTPH PRCP CDK1 DEPDC1 BACH1
Column: 12967_2021_3025_MOESM2_ESM.xlsx-Result-Unnamed_2
Caption: and PPI data for systems-level characterization of miRNA-mediated interactions in KTR (see Additional file **2**)  Additional file 2. The constructed KTR-specific miR-PPIN

Genes (335): DLD RAB8B UQCRFS1 MCCC2 PHACTR2 ETS1 MAP2K6 RNF138 KIF2A MRPS18B CCNA2 UBE2T IQGAP1 PPM1D FSCN1 FGR TAF5 RAB3IP TOPBP1 ARPC5 SKIL DNMT1 TNKS2 RUNX3 DBT VAV1 LAP3 GAD1 TGFB1 PDE4D MAD2L1 CXCL2 RRM2 PDGFRA NID1 FAS GRK5 DEK GNAI2 GPS1 TNF MRPS2 TBX21 HOOK2 MRPL35 DCTN5 STUB1 RACGAP1 KIFC2 ZFP36 CEBPB AURKB SEMA3A FBN1 PTPN2 FBN2 COPS6 PTGER4 RFX5 KRIT1 SMURF2 CREM TOMM20 CD55 FKBP4 IFNGR2 HLA-C RAD21 DUSP6 GALNT1 PIK3CD PEBP1 MXD1 MRPL3 RB1 HLA-E PIAS4 CDK1 PTEN FMNL2 MAP1B ITSN2 SUOX CDKN2A ICAM1 PRKCH CHN1 RAP1A SMC4 TRIM37 POU2F2 RNF125 UBE4B PRKACB FAF1 MBD2 SEC23A PPP1R12A PLA2G4A CD44 ACVR2B CDC42 NR3C1 SNX6 MEF2A RNF213 WIPF1 SKP2 GCNT4 CSNK1A1 DICER1 TXN2 BRPF3 PTP4A2 MYO1F SERPINE1 NSMAF TRIB3 ITGA5 LSM14B CTSC SPTBN1 MAP3K3 SETX GATM PTPRF CEP41 SNX5 GOT2 IFNGR1 MYO5A HOOK3 IFNG MED28 TCF12 TNFRSF10B SHMT2 S100B SPCS3 GLS MCM10 GRPEL1 KLF4 SAMHD1 WEE1 CDC73 CASP3 IRF1 SCP2 DLG4 HLA-G RAPGEF6 UBE2C NDUFA7 NEDD4L PDCD10 HLA-A CPEB4 PLAUR NDUFC1 CASP7 STAT1 TNFAIP3 NRAS MAX MSN LIG4 COL4A2 EZH2 TGFBR2 PPP2R5C TCF7L2 FOSB SELE HLA-B RPS15A DBF4 FOLR1 SPHK2 CD74 EGR2 SNTB2 ZYX MELK PCLAF HMMR MDM2 ROCK1 CENPQ H2AX CASP2 ECT2 ATP5PD ASB13 SELENBP1 SRGN CDKN1A IGF1R SOD1 SP100 FRK PEA15 DUSP2 HIF1A SNAP23 GLDC NR4A3 TRAM1 COQ2 PAK2 SPRY2 NDUFAB1 AP1S2 GNA13 FOXM1 MRPS23 TOP1 TFG EED DTL FBXO9 KPNA4 CBX2 CYRIB SLC25A24 MAPK1 RNF6 RUNX2 CCNK HSPA9 RIF1 TEX264 PAK3 RALGDS ZFYVE9 NUDC DOCK9 MPST ARRB2 MCCC1 ARPC5L IFIT2 NOS3 DYNLL2 TLN2 CSF1 CCNE1 FABP4 PDE4B UTP18 GNB4 MYBL1 ELMO1 CCR7 TNC SDC2 RASA1 SMAD2 RALA AURKAIP1 CAPZA2 CEP55 RAP1B DEPDC1 F13A1 KLHL5 SOCS1 MAP3K8 STK4 DOCK10 NSD2 ING3 PIAS2 CCND3 SEC24D CDC14B SMARCC1 MDH2 TANK EZH1 RBMS1 SAP30L KAT2B NR4A2 VCAM1 CALU CNDP2 DR1 SLC25A13 PPARGC1B PRIM1 TYMS TLE4 ADRB2 UBE2J1 MAPK8 HMGB2 TAPBP TLR4 TJP2 DCP2 RAP2C LYN SAP30 RASGRP2 QKI RABGGTB VPS28 SDCBP TEX10 CYLD MRPS35 CBFB RAB31 RAP2B TPM3 IRF2 MYD88 CTNNBIP1 MAP4K4 AP3S1 LDHB PMAIP1 MAP3K14 PTPN12 SMARCA5 GADD45A NCKAP1L PRDX6 CCND1 E2F8 MMUT TNFRSF1A FANCD2 ARPC3
Column: 12967_2021_3025_MOESM2_ESM.xlsx-Result-Unnamed_3
Caption: and PPI data for systems-level characterization of miRNA-mediated interactions in KTR (see Additional file **2**)  Additional file 2. The constructed KTR-specific miR-PPIN

Paper: PMC8361655
